Paper: PMC13614056 (part 2 of 2)
Source: Rummagene, which extracts columns of genes from supplementary tables. Genes are given as human symbols even where the study used another organism, and not in the table's order.

Column: oc6c00658_si_005.csv--Symbol
Genes (1482): A2ML1, AADACL3, ABAT, ABCA1, ABCA4, ABCA7, ABCC3, ABHD6, ABHD8, ABTB3, ACAD11, ACADL, ACBD4, ACE, ACKR2, ACOXL, ACP5, ACSM2A, ACSM2B, ACSM3, ACSM5, ACSS3, ACTA1, ACTBL2, ACTC1, ACTG2, ACYP2, ADAM12, ADAM19, ADAMTS1, ADAMTS13, ADAMTS17, ADAMTS3, ADAMTS5, ADAMTS6, ADAP2, ADCY2, ADGRB3, ADGRF1, ADGRF5, ADGRG5, ADHFE1, ADM2, ADRA2C, AFF3, AFG2A, AGBL2, AIFM2, AJAP1, AK8, AKAP12, AKAP5, AKNA, AKR1C1, AKR1C3, ALDH1B1, ALDH1L1, ALDH1L2, ALDH3B1, ALOX5AP, ALPK1, AMD1, AMDHD1, ANGPTL4, ANKMY1, ANKRD1, ANKRD37, ANKRD63, ANLN, ANO4, ANP32E, ANXA2R, ANXA9, AP1S3, AP3B2, APC2, APELA, APLN, APLNR, AQP1, AQP3, ARG2, ARHGAP11A, ARHGAP29, ARHGAP4, ARHGAP9, ARHGDIB, ARHGEF2, ARHGEF28, ARHGEF39, ARK2C, ARL10, ARMH4, ARSJ, ASF1B, ASGR1, ASNS, ASPM, ASPNAT, ASS1, ASTN2, ATAD2, ATAD5, ATF3, ATF4, ATP10A, ATP5MC1, ATP8A2, AURKA, AURKB, B3GALT2, B3GALT5, B3GNT3, B3GNT9, BARD1, BATF3, BCAN, BCL2L2-PABPN1, BEGAIN, BEND6, BEX1, BEX2, BICC1, BICDL2, BIRC5, BLM, BMAL2, BMP5, BRCA2, BRI3BP, BRIP1, BSN, BTC, BUB1, BUB1B, C11orf96, C17orf107, C17orf113, C1orf226, C1orf74, C2orf15, C2orf81, C3orf18, C5, C5orf46, C6orf141, C6orf15, C8orf82, C9orf43, CACFD1, CACNA2D1, CACNB1, CADPS, CALCB, CALD1, CALR, CAPN6, CARMIL2, CARMIL3, CARS1, CASS4, CATSPERE, CAV1, CAVIN2, CBLN2, CBX4, CCDC122, CCDC136, CCDC15, CCDC150, CCDC159, CCDC171, CCDC178, CCDC184, CCDC191, CCDC198, CCDC30, CCDC33, CCDC40, CCDC60, CCDC80, CCDC81, CCDC92B, CCDC9B, CCKBR, CCL2, CCN2, CCNA2, CCNB1, CCND1, CCNE1, CCNE2, CCNF, CCNI, CCR1, CD163, CD163L1, CD177, CD274, CD38, CD44, CD55, CD69, CDC20, CDC25A, CDC45, CDC6, CDCA2, CDCA3, CDCA5, CDCA7, CDCA8, CDH11, CDH5, CDH6, CDK1, CDK2, CDK5R2, CDKN1C, CDKN2C, CDKN3, CDT1, CEACAM1, CEBPA, CEBPB, CEBPG, CEMIP2, CENPA, CENPE, CENPF, CENPI, CENPK, CENPL, CENPM, CENPN, CENPU, CENPW, CEP152, CEP55, CER1, CERS4, CES2, CES3, CFAP263, CFAP53, CFTR, CHAC1, CHAC2, CHRNA5, CHRNA9, CHRNB2, CHST1, CHST4, CHST6, CHST9, CHSY3, CIP2A, CIT, CIZ1, CKAP2, CKAP2L, CKS2, CLDN1, CLDN11, CLDN3, CLEC2D, CLEC4E, CLGN, CLIC6, CLSPN, CLTCL1, CLTRN, CNIH2, CNIH3, CNTF, CNTN4, CNTNAP5, COL13A1, COL1A1, COL25A1, COL4A4, COL8A1, COLEC12, CORO1A, COX16, COX19, COXFA4L2, COXFA4L3, CPA4, CPAP, CPEB1, CPLX1, CPSF4, CPT1A, CPXM2, CRABP1, CRABP2, CRACR2B, CREB5, CREBRF, CRHBP, CRIM1, CRYBG1, CSPG4, CSPG5, CST2, CST5, CTH, CTNNA2, CTNND2, CX3CL1, CXCL1, CXCL10, CXCL12, CXCL5, CXCL6, CXCL8, CXCR2, CYBRD1, CYP1A1, CYP1B1, CYP26B1, CYP27A1, CYP2E1, CYS1, DCAF12L1, DCBLD2, DCLK1, DDIAS, DDIT3, DDIT4, DDR2, DDX39A, DDX60L, DENND2D, DEPDC1, DEPDC1B, DEPDC4, DEPP1, DET1, DGCR8, DHFR, DHRS12, DIAPH3, DIO2, DIO3, DIRAS2, DIRAS3, DIS3L, DKK1, DKK2, DLGAP1, DLGAP5, DLX4, DMC1, DMD, DMGDH, DNA2, DNAAF4, DNAH17, DNAI4, DNALI1, DNM3, DNPEP, DOC2B, DOCK2, DOCK4, DPP4, DPP7, DPYD, DRC1, DRP2, DSCC1, DSG3, DTL, DTNB, DTX3, DUOX1, DUS4L-BCAP29, DUSP15, DUT, E2F1, E2F2, E2F8, EBF4, ECEL1, ECHDC3, ECI1, ECM2, ECSCR, ECT2, EDN1, EEIG2, EFCAB6, EFNB2, EGFL6, EGLN3, EGR3, EHBP1L1, EHD4, EHF, EIF1B, EIF4EBP1, ELMO3, ELOVL2, EMID1, EML6, EMP1, ENC1, ENG, ENKD1, ENPEP, ENTPD7, EPAS1, ERCC6L, ERG, ERICH2, ERO1A, ESCO2, ESM1, ESPL1, ESPN, ETNK2, EVI5, EXO1, EXTL1, F2R, F8, FABP5, FAHD2B, FAM107A, FAM111B, FAM161B, FAM184A, FAM186B, FAM222A, FAM228B, FAM24B, FAM3C, FAM47E, FANCA, FANCB, FANCD2, FANCI, FANCM, FAP, FAT2, FBLL1, FBXO2, FBXO44, FBXW10B, FBXW4, FCGRT, FEN1, FGF1, FGF18, FIBIN, FIGNL2, FILIP1L, FIRRM, FKBP11, FKBP14, FLNC, FLOT1, FMNL1, FOXB1, FOXI3, FOXM1, FOXQ1, FRAT1, FRMPD3, FRZB, FTL, FUT2, FZD10, G0S2, GABRA3, GABRA5, GABRG3, GALNT5, GARIN1B, GARIN5A, GARNL3, GARS1, GAS1, GAS2L3, GBP1, GBP2, GBP4, GCC1, GCNT3, GCNT4, GDAP1L1, GDF11, GDF15, GDF3, GDF7, GGTA1, GGTLC2, GINS1, GINS2, GINS3, GINS4, GJA1, GJA5, GJB3, GJB5, GKAP1, GLCE, GLI1, GLIPR1, GLIPR2, GLS2, GLT1D1, GMNN, GNAZ, GNG7, GOT1, GPAT3, GPR108, GPR146, GPR183, GPR27, GPR75, GPRC5A, GPSM2, GPT2, GREM1, GRIA1, GRIK5, GRIP2, GRPR, GRTP1, GSAP, GSTA1, GSTA2, GSTM4, GSX2, GTSE1, GUCY1A1, GUCY1A2, H1-0, H1-2, H2AC11, H2AC13, H2AC8, H2AX, H2BC4, H2BC5, H2BC8, H2BC9, H3C10, HAL, HAPLN3, HAS3, HASPIN, HAVCR1, HAX1, HBEGF, HDAC11, HDAC5, HELLS, HERC5, HES6, HEXD, HEXIM2, HHIP, HHLA1, HIC1, HJURP, HKDC1, HLA-C, HMCN1, HMGA2, HMMR, HNF1B, HOMER2, HOPX, HPN, HPSE, HRK, HS3ST3A1, HS3ST3B1, HSPA2, HYAL1, HYPK, IARS1, ICA1L, ICOSLG, ID1, ID3, IDNK, IER3, IFFO2, IFI16, IFI27, IFI44L, IFI6, IFRD1, IFT140, IGF1, IGFBP3, IGFBP5, IGFBPL1, IGSF10, IL18, IL20RB, IL23A, IL24, IL36RN, IL6, IL7R, ILDR1, INCA1, INCENP, INHBA, INHBE, INKA2, INPP5F, INPP5J, INSYN2B, IQCK, IQGAP3, IRAK1BP1, IRF4, IRF5, IRF7, ISG20, ISL2, ITGA11, ITGA4, ITGAM, ITGB2, ITGB3, ITPKA, ITPRID2, ITPRIPL1, IVL, JDP2, JMY, JPH2, KANK3, KCNAB2, KCNE3, KCNF1, KCNG1, KCNG3, KCNH2, KCNH8, KCNIP4, KCNJ11, KCNJ15, KCNJ2, KCNJ5, KCNJ6, KCNK10, KCNK3, KCNK6, KCNN4, KCNT2, KCTD14, KCTD16, KDELR3, KHK, KIAA1549L, KIAA1614, KIF11, KIF12, KIF14, KIF15, KIF18A, KIF18B, KIF1A, KIF20A, KIF20B, KIF23, KIF24, KIF2C, KIF4A, KIFC1, KIFC2, KISS1, KIZ, KLF15, KLF2, KLHDC7B, KLHDC9, KLHL14, KNDC1, KNL1, KPNA2, KRT16, KRT17, KRT80, KRT86, KRT9, KRTAP2-3, KSR2, LAMC2, LAMC3, LAMP3, LARP6, LASP1NB, LCA5L, LCP1, LDHA, LFNG, LGALS1, LGALS3, LGR4, LGR5, LHX4, LHX5, LHX8, LIF, LIMA1, LIPT2, LIX1, LMCD1, LMNB1, LMNTD2, LMO4, LMOD1, LNPEP, LONP1, LONRF2, LONRF3, LOXL1, LPCAT2, LPXN, LRP1B, LRRC15, LRRC17, LRRC24, LRRC27, LRRC32, LRRC37B, LRRC49, LRRC61, LRRC75A, LRRC75B, LRRN3, LRRN4, LRTM3, LTA, LTK, LURAP1L, LUZP2, LYNX1, LYPD3, LYPD6B, LYRM9, LYST, LZTS1, M1AP, MACROD1, MAD2L1, MAGED1, MAGEL2, MALT1, MAP2, MAP2K5, MAP3K7CL, MAP6, MAPK11, MARCHF1, MARCHF9, MARS1, MASTL, MBNL1, MC5R, MCF2L2, MCHR1, MCM10, MCM4, MCM5, MCM6, MCM8, MCOLN3, MCTP1, MDGA1, MELK, MEOX1, METTL22, MFAP5, MFSD2A, MGAT4C, MIA2, MIS18BP1, MKI67, MKNK2, MKX, MLPH, MMD, MMP7, MMP9, MOB1B, MOCOS, MOK, MORN3, MORN4, MOV10L1, MPP4, MPZL2, MSC, MSR1, MST1, MT-CO1, MT-CO2, MT-CO3, MT-CYB, MT-ND5, MT1E, MTBP, MTFR2, MTHFD2, MTMR7, MUC15, MUTYH, MYB, MYBL1, MYBL2, MYCL, MYCT1, MYH16, MYL4, MYL7, MYO7B, MYOCD, MYORG, MYPN, N4BP2L1, NALF2, NANOG, NAV3, NBPF1, NBPF11, NBPF12, NCAPD3, NCAPG, NCAPG2, NCAPH, NCEH1, NDC80, NDUFC2-KCTD14, NECAB2, NEDD8-MDP1, NEFL, NEFM, NEGR1, NEIL3, NEK10, NEK2, NES, NEURL1, NEURL1B, NEURL2, NEXN, NFATC1, NFKBIL1, NGEF, NHLH2, NIBAN1, NIPAL4, NKD1, NKX2-8, NLRP10, NLRP7, NME5, NMNAT3, NMRK1, NOG, NOL3, NOP53, NOX4, NPAS3, NPIPB2, NPL, NPM2, NPPB, NPR3, NPTXR, NQO1, NR4A1, NR4A3, NR5A2, NRARP, NRCAM, NRGN, NRK, NRL, NSUN7, NT5DC3, NT5DC4, NT5M, NTNG2, NTS, NUDT13, NUDT14, NUF2, NUPR1, NUSAP1, NUTM2A, NUTM2E, NXPH2, NXPH4, NYAP2, OBSCN, ODAPH, OIP5, OLAH, OLFM3, OLFML2B, OLFML3, OLIG3, OPLAH, OPRD1, OPRK1, OR10AC1, ORC1, ORC6, OSBP2, OSBPL6, OSCP1, OSR1, OTUD1, OTUD7A, OXTR, P2RY2, P2RY6, P3H2, PABPC4L, PADI1, PADI2, PALMD, PANO1, PANX2, PAPLN, PAPPA2, PARD6A, PARP3, PARP6, PARPBP, PAX7, PBK, PCBP3, PCDH10, PCDH12, PCDH18, PCDH19, PCDH7, PCDH9, PCDHB11, PCDHGC4, PCK2, PCLAF, PDCD1LG2, PDE1C, PDE4B, PDGFB, PDGFC, PDGFRA, PDIA4, PDK4, PDLIM5, PDZK1, PELI2, PEX11G, PEX5L, PFKFB3, PGF, PGM2L1, PHACTR3, PHF21B, PHF24, PHGDH, PHLDB2, PIEZO2, PIF1, PIK3CG, PIMREG, PINLYP, PIP5KL1, PKD1L1, PKMYT1, PKN1, PLA2G4A, PLA2G7, PLAT, PLCH2, PLK1, PLK4, PLP1, PLPP2, PLPP4, PLXNA4, PNMA2, PNMA6A, PNMA8C, PNP, PODXL, POF1B, POLA2, POLE2, POLQ, POLR2L, POLR3G, POP1, POPDC2, POSTN, POTEE, POU4F1, POU5F1B, POU6F1, PPARG, PPARGC1A, PPARGC1B, PPIL6, PPM1E, PPM1M, PPP1R15A, PRC1, PRDM16, PREX2, PRICKLE2, PRKCB, PRKCE, PRKG2, PRKN, PROM1, PRR11, PRR9, PRRG3, PRSS1, PRSS12, PRSS23, PRSS35, PRUNE2, PRX, PSAT1, PSG2, PSG3, PSG4, PSG5, PSG8, PSG9, PSMC3IP, PSPH, PTAFR, PTBP2, PTCHD1, PTGER4, PTGS2, PTN, PTP4A3, PTPDC1, PTPRN, PTPRR, PTPRZ1, PTTG1, PTX3, PYCARD, PYGM, RAB39B, RAB3C, RAB3IL1, RAB43, RACGAP1, RAD51, RAD51AP1, RAD54L, RAI2, RAP1GAP, RARRES1, RARRES2, RASGRP3, RASSF1, RASSF4, RBCK1, RBFOX3, RBKS, RBM11, RBP7, RCN3, RCOR2, RELN, RELT, RENBP, REXO5, RFC3, RFLNB, RFNG, RGPD6, RGS11, RGS16, RGS5, RGS7, RHBDL3, RHEBL1, RHOV, RILPL1, RIMKLA, RIMS3, RINL, RIPPLY3, RNASE1, RNF150, RNF152, RNF157, RNF32, ROBO2, ROBO4, RP1L1, RPRM, RRAGB, RRAGD, RRM1, RRM2, RSPO4, RTKN2, RUMY2, RUMY3, RUMY4, RUNDC3A, RUNX1T1, RYR1, RYR3, S100A3, S100A4, S100A9, S100P, S1PR1, S1PR3, SACK1B, SACK1D, SACS, SAMD12, SAPCD2, SARM1, SARS1, SASS6, SCFD2, SCG2, SDSL, SEC23A, SEC24A, SELENOW, SELPLG, SEMA3C, SEMA3D, SEMA5A, SEMA7A, SERPINB7, SERTAD4, SESN2, SFN, SFRP4, SFXN2, SGCG, SGK1, SGO1, SGO2, SH3BGR, SH3GL2, SH3RF2, SHC2, SHCBP1, SHFL, SHISA6, SHISAL1, SHMT2, SHOX, SIGIRR, SIRPB2, SIX2, SKA1, SKA3, SLAMF8, SLC13A5, SLC16A14, SLC16A7, SLC18A3, SLC19A3, SLC1A4, SLC1A5, SLC22A15, SLC25A27, SLC27A2, SLC28A3, SLC30A8, SLC34A2, SLC38A4, SLC3A2, SLC48A1, SLC4A7, SLC67A1, SLC68A1, SLC6A12, SLC6A4, SLC6A6, SLC6A9, SLC7A11, SLC7A2, SLC7A3, SLC7A5, SLCO2A1, SLCO2B1, SLCO4A1, SLCO5A1, SLFN12, SLFN5, SLIT3, SLITRK4, SLITRK6, SMC2, SMC4, SMIM10L2A, SMKR1, SMOC2, SMOX, SMTN, SMURF2, SNAI1, SNAP25, SNAP91, SNRNP48, SNRPA1, SNTB1, SNTG2, SOCS2, SORBS2, SORCS1, SORT1, SOX9, SPACA6, SPAG5, SPATA17, SPATA24, SPATA6, SPATA6L, SPATA7, SPC24, SPC25, SPINK5, SPMIP8, SPOCK1, SPP1, SPRN, SPRY1, SPSB2, SPSB3, SRCIN1, SRRM3, SRRM4, SRSF2, SRXN1, ST3GAL5, ST6GALNAC6, ST8SIA4, STARD13, STC1, STC2, STIL, STING1, STK17B, STK32A, STRA6, STYXL2, SULF1, SVOPL, SYBU, SYCP2L, SYNE3, SYT6, SYTL1, SYTL2, SYTL4, TAC1, TACC3, TAFA2, TAGLN, TAL1, TATDN1, TBL1Y, TBX18, TBX20, TCEA1, TCF19, TCP11L2, TDO2, TEK, TENM2, TESK1, TEX15, TFPI, TFPI2, TGFB3, TGFBI, TGFBR3L, TGM1, TGM2, THBD, THBS1, THBS2, THBS3, THBS4, THNSL2, THSD7A, THSD7B, THY1, TICAM2, TICRR, TK1, TLL1, TLR4, TLR7, TM4SF1, TM4SF18, TM6SF1, TMC4, TMEM116, TMEM132C, TMEM14A, TMEM191B, TMEM198, TMEM232, TMEM236, TMEM240, TMEM268, TMEM278, TMEM35A, TMEM38A, TMEM50B, TMEM52B, TMEM63C, TMEM64, TMEM71, TMEM74, TMEM8B, TMIE, TMPRSS11E, TMPRSS2, TMSB15A, TNC, TNF, TNFAIP2, TNFAIP3, TNFRSF11B, TNFRSF25, TNFRSF9, TNFSF9, TNNI1, TNNT2, TNS4, TOP2A, TOX2, TP63, TPX2, TRANK1, TREML2, TRHDE, TRIB3, TRIM17, TRIM54, TRIM55, TRIM59, TRIP13, TRMT10B, TROAP, TRPC4, TRPM8, TRPV2, TRPV6, TSC2, TSC22D3, TSEN15, TSLIG3A, TSPAN14, TSPAN2, TSPAN33, TSSK6, TTBK1, TTC39A, TTC39B, TTK, TUBA1B, TUBA1C, TUBB2A, TUBB4B, TUBB8B, TUBE1, TUNAR, TXNIP, TYMP, UBD, UBE2C, UBE2L6, UBE2T, UCHL1, UGDH, UHRF1, ULBP1, UNC13A, UNC5B, UPK1B, UPP1, USP2, VAMP1, VCAN, VEGFA, VGF, VGLL2, VILL, VIP, VMAC, VPS11, VPS37D, VRK1, VRTN, VSTM1, WARS1, WDR31, WDR45, WDR62, WDR76, WDR86, WNK2, WNK4, WNT5B, WNT7A, WSCD1, XCR1, XDH, XIRP1, XPOT, XRCC2, YARS1, YJEFN3, YPEL1, YPEL3, ZBBX, ZBED6, ZBTB12, ZBTB3, ZBTB8B, ZC3H11A, ZC3H12A, ZCWPW1, ZDHHC22, ZFAND2A, ZFX, ZFYVE28, ZGRF1, ZKSCAN7, ZMYND15, ZNF280C, ZNF311, ZNF334, ZNF358, ZNF367, ZNF385C, ZNF497, ZNF501, ZNF517, ZNF519, ZNF554, ZNF558, ZNF66, ZNF695, ZNF724, ZNF732, ZNF763, ZNF778, ZNF843, ZNF844, ZNF850, ZNF853, ZP4, ZSCAN4, ZSWIM5, ZWINT, ZYG11A

Column: oc6c00658_si_006.csv--Ensembl_id
Genes (84): ABCA1, ACKR2, ACTBL2, ACTC1, ACTG2, ADGRB3, BTBD19, C6orf15, CASS4, CCDC150, CCDC178, CCL2, CCNE2, CCR1, CDC45, CHAT, COL25A1, COL4A4, COL8A1, CRISPLD2, CST5, CYP1A1, EIF4A1, FAM111B, GJA5, GSTA1, ID1, IFI44L, ITGB3, IVL, KCNIP4, KCNK3, KLHDC7B, KRT16, LTB4R, LUM, MCM10, MFAP5, MLPH, MSC, MUC16, NLRP10, ODAPH, OLIG3, PARD6A, PDE1C, PDGFRA, PLAC9, POPDC3, PPARGC1B, PRR9, PSG2, PSG5, RINL, S100A4, S100A9, SEMA3D, SHROOM2, SIX2, SLC28A3, SLC38A4, SMOC2, SPC24, ST8SIA4, TDO2, TEK, TEX15, TGFBI, THBS1, TLL1, TMEM236, TMEM38A, TNFRSF25, TNNI1, TNS4, TRHDE, TRIM54, TRPV6, UBD, XAF1, ZBTB3, ZC3H12A, ZNF850, ZNF99

Column: oc6c00658_si_006.csv--Symbol
Genes (85): ABCA1, ACKR2, ACTBL2, ACTC1, ACTG2, ADGRB3, BTBD19, C6orf15, CASS4, CCDC150, CCDC178, CCL2, CCNE2, CCR1, CDC45, CHAT, COL25A1, COL4A4, COL8A1, CRISPLD2, CST5, CYP1A1, EIF4A1, FAM111B, GJA5, GSTA1, ID1, IFI44L, ITGB3, IVL, KCNIP4, KCNK3, KLHDC7B, KRT16, LTB4R, LUM, MCM10, MFAP5, MLPH, MSC, MT-CO2, MUC16, NLRP10, ODAPH, OLIG3, PARD6A, PDE1C, PDGFRA, PLAC9, POPDC3, PPARGC1B, PRR9, PSG2, PSG5, RINL, S100A4, S100A9, SEMA3D, SHROOM2, SIX2, SLC28A3, SLC38A4, SMOC2, SPC24, ST8SIA4, TDO2, TEK, TEX15, TGFBI, THBS1, TLL1, TMEM236, TMEM38A, TNFRSF25, TNNI1, TNS4, TRHDE, TRIM54, TRPV6, UBD, XAF1, ZBTB3, ZC3H12A, ZNF850, ZNF99
